Paper: PMC9662860
Source: Rummagene, which extracts columns of genes from supplementary tables. Genes are given as human symbols even where the study used another organism, and not in the table's order.

Column: ccr-21-3972_table_s2_suppst2.docx-0-Cytokines
Caption: Click here for additional data file
Genes (37): IL7 CD28 EGF LTA CTLA4 IL5 CD274 TNFRSF14 PDCD1LG2 CD27 IL31 IL27 HGF CCL5 IL2 BTLA IDO1 FGF2 IL17A IL15 BDNF IL10 TNF IL18 IFNG KITLG IL22 IL4 LIF IL6 CCL2 VEGFD IL9 IL13 CXCL10 TNFRSF18 CD80
